Paper: PMC7821667
Source: Rummagene, which extracts columns of genes from supplementary tables. Genes are given as human symbols even where the study used another organism, and not in the table's order.

Column: 13023_2021_1683_MOESM2_ESM.docx-0-ABCC8
Caption: genes included in the panel approach (for the list of genes see Additional file **2**)  Additional file 2. Table 2 List of genes used for targeted NGS analysis. It should be noted that the list is based on that from Meyer et al. [7] and does not include the recently identified SRS gene PLAG1 [14]
Genes (6): ANKRD11, BLM, CCDC8, CDKN1C, COPG2, CUL7

Column: 13023_2021_1683_MOESM2_ESM.docx-0-DLK1
Genes (6): GRB10, HMGA2, IGF1, IGF1R, IGF2, IGF2BP3

Column: 13023_2021_1683_MOESM2_ESM.docx-0-IGFBP3
Genes (6): KCNJ11, MEST, NBN, NSD1, OBSL1, PIK3R1

Column: 13023_2021_Article_1683.nxml--Gene
Caption: the total cohort, pathogenic variants explaining the growth retardation phenotypes could be detected in 2**1**  Overview on the molecular and major clinical findings in the 15 newly identified patients carrying pathogenic variants. For further details see supplementary patients descriptions (ACMG American College of Medical Genetics and Genomics [9]; VUS Variant of Unknown Significance; SDS standard deviation score; ND not determined; NA not available; gw gestational week; DD developmental delay; ad autosomal dominant, ar autosomal recessive; hom homozygous, het heterozygous, hem hemizygous, com het compound heterozygous, imp imprinted; pat paternal, mat maternal; *published by Hübner et al. [17], ** published by Meyer et al. [25, 26]; *** according to the ACMG guidelines, these variants should be classified as VUS. However, in this study they were classified as (likely) pathogenic, see Additional file 3: Table 3)PLAG1IGF22bHMGA24b*IGF1RORC1OBSL1MBTPS1FANCANF1FGD1CNOT3KMT2CPTENPTPN11
Genes (14): CNOT3, FANCA, FGD1, HMGA2, IGF1R, IGF2, KMT2C, MBTPS1, NF1, OBSL1, ORC1, PLAG1, PTEN, PTPN11
